Paper: PMC11780101
Gene lists read by software from the paper's tables and supplementary files (Rummagene). Names were converted to human gene symbols, whatever the organism studied; row order is not kept.

Column: mmc1.docx-0-Gene
Genes (16): GNB1, SF3B1, JAK2, GNAS, TET2, KRAS, DNMT3A, IDH2, NRAS, IDH1, TP53, CBL, SRSF2, MYD88, ASXL1, PPM1D

Column: mmc1.docx-2-Gene
Genes (9): CBL, NRAS, DNMT3A, JAK2, KRAS, TET2, SF3B1, GNAS, ASXL1
